Paper: PMC9599233
Source: Rummagene, which extracts columns of genes from supplementary tables. Genes are given as human symbols even where the study used another organism, and not in the table's order.

Column: biomedicines-10-02590.nxml--Immunohistochemical_Characteristics
Caption: list of the genomic variants classified as pathogenic that we found is reported in **Table 4**  Genomic variants with pathogenic significance found in blood-derived EV of the 10 patients with grade 4 glioblastomaNF1IDH1TP53ATRXTERT
Genes (5): ATRX EGFR GFAP IDH1 OLIG2
